Gene lists read by software from the paper's tables and supplementary files (Rummagene). Names were converted to human gene symbols, whatever the organism studied; row order is not kept.

Genes (11): ARG1, DUSP1, CREBRF, AFF4, BIK, BBC3, CCR6, ELF5, CCDC85B, CYLD, BIRC3
Column: jvi.00935-24-s0003.docx-0-Gene

Genes (13): MSH2, KLRC2, NEURL3, EREG, KLF4, NFAT5, HDAC9, MCOLN3, GEM, LIG4, GADD45B, ID3, LMNB1
Column: jvi.00935-24-s0003.docx-0-Gene_1

Genes (8): SERTAD1, TGFB2, ZC3H12A, TAP1, SLC19A1, ZFP36, PLA2G4C, RND1
Column: jvi.00935-24-s0003.docx-0-Gene_2

Paper: PMC11494938
